Paper: PMC10264512
Source: Rummagene, which extracts columns of genes from supplementary tables. Genes are given as human symbols even where the study used another organism, and not in the table's order.

Column: 262_2023_3386_MOESM2_ESM.xlsx-selected_neoantigen-Gene_Symbol
Caption: Supplementary file2 (XLSX 11 KB)
Genes (14): CAPN5, CCDC57, CDHR1, DNMBP, FLRT3, FOXD1, GNAI2, RIN3, RNF123, SMAD4, SRP14, UTP20, VWA8, ZNF416

Column: 262_2023_3386_MOESM2_ESM.xlsx-selected_neoantigen-Gene_Symbol_1
Caption: Supplementary file2 (XLSX 11 KB)
Genes (8): ASH1L, GRID1, HPS6, IL4I1, INHBC, TGFBI, TPM2, WDR49

Column: 262_2023_3386_MOESM2_ESM.xlsx-selected_neoantigen-Gene_Symbol_2
Caption: Supplementary file2 (XLSX 11 KB)
Genes (6): AP3B2, HYOU1, MECOM, N4BP2, RANBP2, SPEN

Column: 262_2023_3386_MOESM2_ESM.xlsx-selected_neoantigen-Gene_Symbol_3
Caption: Supplementary file2 (XLSX 11 KB)
Genes (13): ARRDC5, COL6A2, DLGAP4, KIF7, NPHS1, RGL3, RIMKLA, SH2D1A, SLC43A3, STK33, SUPT6H, ZNF28, ZNF880

Column: 262_2023_3386_MOESM2_ESM.xlsx-selected_neoantigen-Gene_Symbol_4
Caption: Supplementary file2 (XLSX 11 KB)
Genes (17): AKT1, ARB2A, ARHGEF10L, C6orf118, COL6A6, FGD1, GMPS, KISS1R, MYO1D, PHF21B, POLR2J3, RNF222, SDK1, SETBP1, SLC45A1, SYNE1, ZNF530

Column: 262_2023_3386_MOESM2_ESM.xlsx-selected_neoantigen-Gene_Symbol_5
Caption: Supplementary file2 (XLSX 11 KB)
Genes (15): CUX2, DNAH5, DYNC2H1, IGFBP1, KMT2B, LHFPL2, LYZL2, NDFIP2, PEG3, SH3GLB1, SIX2, SLC26A4, TENM2, USP27X, WSCD2

Column: 262_2023_3386_MOESM1_ESM.docx-0-Neoantigen
Caption: Supplementary file1 (DOCX 16 KB)
Genes (9): ASH1L, GRID1, HPS6, IL4I1, INHBC, SLC25A22, TGFBI, TPM2, WDR49
